Paper: PMC13714289
Gene lists read by software from the paper's tables and supplementary files (Rummagene). Names were converted to human gene symbols, whatever the organism studied; row order is not kept.

Column: 41419_2026_9129_MOESM1_ESM.docx-1-Mass-spectrum_of_proteins_in_MOLM-13_3
Genes (98): ABCF1 ACLY ADD2 AIMP1 AIMP2 AQR BASP1 BBS9 BCAS1 BTK CCT6A CHD4 CLPX CPSF6 CSDE1 CTCF CTCFL DACT1 DBR1 DDX1 DDX24 DDX3X DDX3Y DDX4 DDX42 DDX5 DDX52 DDX54 DHX36 DIS3 DMXL1 DNM2 DSC1 ECPAS EEF1D EEF2 EIF3L ERI1 EWSR1 FMNL1 FUS GTF2I H2AZ1 H2BC12L HCFC1 HNRNPK INPP5D KIF5B KPRP LAS1L LDHB MCCC1 MEGF6 MYH16 NCLN NID1 NOL6 NOP58 NSUN2 P4HA1 PA2G4 PCCA PDCD11 PDE12 PGK1 PNKP PNPT1 POLR3B PUM2 RAP1GDS1 RBM25 RBM26 RBP2 RNF20 RRP12 RTCA SART3 SETX SMC2 SMC4 SRPRA SRRM1 SRRT SRSF4 SSRP1 STK10 SYNC TBL3 TOP2B TP53 TRIM28 UPF1 UTP25 VASP WDR33 WWC2 XRCC6 ZC3H4
